Paper: PMC7910459 (part 2 of 2)
Source: Rummagene, which extracts columns of genes from supplementary tables. Genes are given as human symbols even where the study used another organism, and not in the table's order.

Column: 41467_2021_21478_MOESM6_ESM.xlsx-3-Unnamed_3
Caption: Supplementary Data_3
Genes (1831): RS1 CDC14B H6PD CACNA1S ARHGEF10 DNAH8 KPNB1 DKC1 PSMA3 CCT8 PRSS33 SBNO2 NBEA ALKBH3 GPR45 DNAJC1 FGF4 SNRPA CHMP1A GYS1 NUBPL MCM7 MED30 RHOT1 DUXA RPS6KA5 SLC6A7 TPD52L3 CHRNA6 PGM5 CST9L TDRD6 SRRT CEP170 TRPC7 PTF1A MAS1L VARS2 PDCL2 ERH RNASE9 MOCS3 CABS1 INSL6 KIFC3 OR1D2 BOP1 ANKRD60 PPP3R2 GNL3L KCNK16 GPR148 ISCU CLOCK CDCA7 BPNT2 ABTB3 SF3B1 CCT6B PPP4R3A INS PPP2R1A TEX101 SRSF3 SERPINB12 IL3 C8A SMARCA4 PNLIPRP1 CPSF2 EIF3B MCTP2 PRLHR FMN1 LSM14B SAR1A COPS4 GBP3 LGALS1 KCNV1 MKI67 CNBD1 SEC23B IARS2 OR1A2 SLITRK1 CCNT1 PDX1 PRPF19 STAT3 FYN OOSP2 LGALS13 ARFGEF2 OLIG3 RPS12 EEFSEC HMGCS1 GPRC6A SLC6A5 FSTL5 AHNAK CAND1 ARPC1B RXFP2 LYZL6 IL26 OR4C11 EGLN2 RARS2 MLLT6 NPSR1 YIPF2 BET1L PUS7L TIMM10 GPR26 PGLYRP3 GSC2 HARS2 PDZD7 RUVBL1 DAB2 OR5I1 KSR1 PIK3R2 MAPKAP1 RHPN2 PLA2G2F EHMT1 DDX49 OC90 NRDC ARID4A SMG1 RAD51 OR2G2 CCNE1 CDK14 SYNJ2 NOTCH1 RPL27 SKOR2 SMARCA1 VTA1 TRRAP ACSL4 SPG7 WDR37 KRTAP13-3 HEATR5A RPL18A KASH5 KCNU1 BZW2 RPL17 GARIN3 HTR3C SPINK14 DNTTIP2 ATOH1 TSPAN16 GLRA2 PRXL2A CLRN1 RBPJL POU3F4 LGMN RNASE8 RPS17 MORC1 SKP2 TAS1R2 YJU2B TWF1 TTC7B FLVCR1 FEZ1 SUCLG2 ADAM17 XKR7 BEND2 RPA1 MEPE FRS2 OPN5 GSDME DYNC1I2 ADAD1 SRBD1 RPL10 IMP4 PDZK1 OR56B1 MIB1 KCNH7 GSX2 CETN1 AQP8 OR7G2 RXFP3 INCENP STRAP FGF3 ZNF280D OR13C3 SLC6A18 CHM RNF145 SKIC2 FYCO1 OR7D4 MRGPRX1 PSMD7 CHD7 FARP1 DAGLB WDR31 NCKAP1L DRGX DMXL2 RAN RESP18 SPATA31D1 CNTNAP5 SLC2A2 GDF10 ESRP2 GRPEL2 HRH3 TSSK1B CLEC2A OTOR POU4F2 SRFBP1 RPL23A TAF5 RNASE11 RPL13 VHL ADIPOR1 RTP2 TPR DIAPH1 APBB1IP CYP4F8 CHRNB3 OR6S1 CRKL OR2W1 CDX4 MEP1B OR13D1 NCEH1 RRP7A SOS2 SCRT2 HNRNPM CDX2 PACS2 KIF13B ZFR2 CENPE ALKBH4 RIC8B DDX51 USP5 FSTL3 PSKH2 TIMM23B POFUT4 IL13 GKN2 OR2H1 PRKCZ SNRNP27 USP39 RANBP9 DCST1 CSRP1 EIF3G IQGAP1 OR10H3 TOP3B TPRX1 CLDN17 CD44 RTF1 SLC39A12 ADGRG7 XIAP LYPLAL1 E2F5 SEC61A2 RAX MAP3K7 CYLC2 MAGEB18 H2BC1 FRMD6 NUP98 SLC22A25 AARS1 EIF5B CST11 FTSJ3 TRIOBP PLA2G2E IL25 MCM2 EP300 GLRX2 TRIM42 ZIM3 ACTL7B NPFFR1 CDCP2 PAGE3 CLPTM1L KRT26 CSN3 VANGL2 SMC1A HOMER3 CCNA2 SOHLH1 MLKL OR5T3 KIF6 MYF5 PRPF18 AK8 HTR6 NCBP1 KRT71 PSMB5 TSEN2 RPL12 MYC EXO1 THSD7A GARIN6 RANBP10 NUP133 CPSF3 COPB2 UBE2V1 TTBK2 USH2A ARHGAP35 ALPI ACCSL RPP38 CHRNA5 RNF103-CHMP3 KRT77 POMGNT1 SOAT2 TOP1 KRT85 IL17A MMD2 NUTF2 PAFAH1B1 OR4D10 NAA16 RAX2 HIVEP3 OR3A3 ZBTB25 DNM2 PLXDC1 CAV1 RPL5 BBX KCNT2 PSMD13 DMRTB1 XYLT2 ASB17 GJA8 DISP2 LIMCH1 SHCBP1L MAPK14 RPL38 RBP3 PRDM9 VAX1 HECTD2 SLC31A2 LRIT1 TAAR2 TSPO TRIM59 GABPB1 BPIFA3 EXOC3 KRTAP13-2 POMT2 RPL19 RBM46 FGFR2 CLEC3A NDUFA9 SPPL2C RFPL4B BPIFB3 STK33 ANAPC5 GRM4 TMED7-TICAM2 PRKAB2 SNU13 TSGA13 PXDN DYNLT3 VPS26B RPS7 PDE3A XAGE5 OR2AK2 TFAP2D RING1 AQR IL36RN GPR101 UTP14A CDC50B DUSP21 TAS2R41 OR3A1 CTCFL CHCHD10 RPL11 CENPQ LATS2 PLEC SKAP2 CTBP2 RPL10A MARVELD2 PRKAB1 PHYH PPAN OR5P2 CDC40 ADAM2 GRIP1 FEN1 FUT5 IVD TP53 SPO11 RPL3 ULK2 LARP4 ENO2 MAGEB10 C8B CCDC88A FXYD5 FOXN1 AMDHD2 RAD54B RPL24 NUDT21 PCARE MBD3L1 EXOSC10 NAPG MAGEB3 KRT82 ASXL3 LDB1 OR6V1 SLC25A43 MAPK8IP2 OR2G3 PCBP2 LHX5 DARS1 OR11A1 MORF4L2 TAAR1 LIPM BAZ2A POSTN HTR3D TJP2 LGALS3BP CCT5 TEP1 OR9Q2 CNTNAP4 RBPMS2 DYNC2I1 LHX3 TSSK2 RTP1 EN2 PRPF38A YY1 FAM151B DGKI GPR119 SAMD7 AASS RET MRGPRX4 PAPSS2 UNC119 GPR139 NPC1L1 ADAMTS20 SUPT5H SETDB1 FOXK2 HLTF KIF22 KRT76 POU5F2 OTUD6A LARP1 APOA4 FAM47C CDC42EP1 POLR2F OR6K6 TRAF5 MGLL MSANTD3 NOS1AP FFAR1 PPP2R2D DDHD2 NEUROD4 SLCO1B1 KLK12 B3GALNT2 DGKB DMP1 CCNI EEF1A2 GOLT1B CTPS2 RPS3 NEB LIAS SOCS4 SOX1 PSMD1 BUB3 SLC25A2 POLR1B OR51B6 CTDNEP1 GPT2 PASD1 RDH8 SKIL TAAR5 EPAS1 ZC3H18 NUP54 CENPF H1-8 KLHL5 RPN2 OR8U1 PAPOLA CCT3 HRG ATP6V1C1 TLN2 BPIFA1 LRIT2 KRT84 SBF1 FAM47A EXOSC6 PRKAA1 SDHAF3 MC2R TRPV5 MVP NANOGNB INSL5 EIF1 EXOC6 GOT1L1 UBAP2 ADAMTS12 SMC3 MRGPRX2 ERCC5 WEE1 DECR1 COPS6 IFNL1 SPATA16 EIF2B4 NLRP8 ATP6V0D1 ETV6 OR10R2 EGFL6 CYP26C1 TEDDM1 CDK17 GHSR HTR1A ALX3 ATXN1 PRPF31 LZIC S100G USP29 IZUMO2 ERC1 ARFIP2 OR8G5 ASF1B FEZF2 TAAR8 HMG20B SS18L1 EIF3D MTREX MAGOHB CUX2 TAS2R8 PRKCD CHSY1 DDX18 RAD21L1 SON PGGT1B OR2C1 SMAP1 NET1 GXYLT1 POU4F3 PPM1F GMPS KRT74 SLC18A3 APOBEC1 G3BP1 MAP2 MTCL2 ZP2 RND2 TECR XAGE2 PROP1 FAM111A INTS6L DACH2 YIPF5 GAR1 ARGFX MYD88 KRTAP15-1 FRY MAPK6 BSG DEFB127 ZNRF4 INO80D EIF3F CYP11B2 SERPINA9 PHF20 OR1G1 MS4A10 NUTM1 RPS8 MYBPC3 RFX7 PSMC2 H4C7 MC3R EIF4E TESMIN GCG MIS18A SERPINA7 EIF4A3 LYSMD2 PIK3AP1 NKX2-2 CLEC6A ASZ1 ATP5PO INSRR COPS2 CACNG3 CCNB1 MLF2 TMEM117 NMT1 DPP7 KCNK18 VDAC1 REDIC1 CFHR5 DCAF6 FAT1 OXSR1 SDR9C7 TGM6 ASTN2 SLC35F4 EPC1 RHO TKTL2 GTF3C4 NR2E1 USP16 CREG2 CCT6A CAPRIN2 ALAS2 TP53I3 NAA38 OR5P3 TAS2R9 ARL5B FNDC3A CDS2 PDCD2L HCFC1 CASKIN2 ZFR AOX1 PARN KRT36 BACH1 OR10H2 RPS19 ZC3H4 TMPRSS11A RPS5 CACNG2 ATXN2L CCDC85C LGALS14 IL31 EIF6 REG3A MLF1 NUDCD3 TRPC5 TBPL2 OR52B6 GRM5 OTOP3 COPG2 OR5V1 RNASEH1 SNRNP35 MECOM CELA2A KRT2 BPIFC RPL35 SPATA32 PRSS38 HDGFL1 SLC25A15 FGF6 AP2S1 SIN3B DYNC1LI2 POLR3B POU6F1 NOVA1 TSPYL6 ACSF2 KCNG4 LRRC10 IL36B TMIGD1 MUC4 SLC17A6 IFNW1 ELL KRTAP11-1 ABL1 BRMS1L HSPA9 CD320 PRKDC DDX54 CNOT7 SSR1 SPATA21 IL21 GK2 PRPF3 RPL18 DRD3 GALR3 KLHDC3 MED14 GPR78 AWAT1 SIX5 STON1 CACNA1C MEOX1 SGCE TSPAN13 OR52E8 OR51F2 ZNF648 DMRTA2 HPS5 HECTD1 RBM17 RBMXL2 RPL26 OLIG2 MAGEB4 HYCC1 TFDP3 PSMC1 EVX1 KARS1 SH3KBP1 RIOK3 TBC1D25 OR52K2 EEF2 HTR2C PEX5 STAG1 DSG4 PIK3R1 ATP6V0E1 IPO5 TMEM131 RPGR DLG5 BICD1 SPARC PHF5A ABCC12 CDT1 MBL2 MCM9 BPIFB6 RETNLB CILK1 PKD1L3 NCAM2 USP6 PARD3 KAT6B BAG3 MOV10 GNL3 PIWIL3 SF3B4 OGFR NCR2 IQGAP3 SEM1 RPS20 MRGPRD TAS2R43 KCNB2 TAS2R39 RPS25 IDH3G OR52M1 MMP27 CDK12 ESPNL GPR151 RPTN BARHL1 BMP10 TBK1 DYNLRB2 TNR BLVRA IPO8 PICALM CLTCL1 TAS2R60 RPS14 APH1B RAD21 DCP1B CABP5 ABHD12 PCBP1 PAXBP1 AP2A1 SLC38A1 ATR CRX DGAT2L6 SLC25A31 MUC17 POLB LIX1L ENOX2 CSTF2 FITM2 WAS SPHK2 ZAN SRSF1 APC2 TOMM40 PFDN2 CAMTA2 RPL32 MRPS31 PCCB BIRC6 RPL14 MICU3 CPS1 IDH2 TXNDC8 MED12 PDYN QARS1 ICAM3 COG8 FAM47B FDPS OR52B2 GLI3 KCNK1 TMEM9B NT5C2 ZP4 OR8A1 OR1L6 NME3 PLEKHA5 EIF3E MAGEA11 SCP2D1 SLC22A12 CRYGB MED26 VN1R4 INTS9 MFRP OR2T1 PAQR3 TBC1D21 VN1R2 G6PC1 CCL1 GFUS ATXN7 PRG3 JUP SRCAP MCUB EGR4 C16orf78 OR2AT4 ARID1B PDHA1 TEX261 H2AC1 SULT6B1 GABPA ASAH2 CRNN SNRPD1 LUC7L3 WDR12 HTR5A SLC10A2 SNRPD2 POLR2I DCAF8L1 HMOX1 LARS2 PROX2 KRAS CADPS2 DEFA5 CYP2C19 CDC5L CABP2 POM121L12 TMPRSS11F FAH OR51D1 KRTAP26-1 POLG SEC24A RPP40 XPO1 FCRL4 BIN1 MED13 BTG4 EAF2 USP35 FLAD1 HTATIP2 ADAM30 ADAM18 KRT9 VCP DBX1 CNKSR2 PTPRN2 RPL7 RPL7A RBM25 EIF2B3 CCT8L2 COPS7A NAB2 DUOXA1 PLPP7 FNDC7 CD200R1L UTS2R RAD9B RPLP2 CDK8 OR4C3 TAS2R40 CYP7A1 TBR1 PPP5C NXT2 SEPHS2 RILPL2 SLC22A8 SPTA1 ALYREF RPS9 ZNF142 GFRA4 TEX55 TOB2 PAX1 NLRP5 CCNL1 UBA1 OBSCN PTDSS2 ATP10D GNAL KIDINS220 SF3A1 C1orf146 COQ10A CAD TRIM67 STAG3 LMBR1L PSMD2 PRLH EFR3A IFNK PMM1 GBP7 DUOX1 ASCC3 CDK5R1 CSN2 CCNG1 FHOD3 KMT2D OTP POP5 INVS GABRA1 ZNRF1 SRRM2 CLCA1 TBXT PAX4 OR52W1 COPS8 KIAA1586 TXNL4A ATAD2 DUSP16 SLCO6A1 GCM2 IFT25 CDC37 PRAMEF19 RPL35A HCRTR2 TMEM161A PFN2 NCOR1 MMAB MMP26 FIGLA STAM DST BMAL2 TAF9B CDC25C SMARCC2 TFIP11 DBNDD2 SLC17A2 CSMD3 OR56A1 OR4D11 DYNC1H1 LIN28B OR51V1 PRSS37 CBLIF TPH2 KRT40 SOX14 NARF ZCCHC13 FLNA UNC45B HMGCLL1 RBM14 SLC22A24 KLK9 OS9 PHLDB1 CCT4 CHD4 DSN1 ZMIZ1 AGFG2 ANKRD12 SREBF2 PABPN1 ACTL6A PCBD1 INSM2 TRPM1 SCRN1 ADAP2 SMC4 CWC27 SNRPC MYADM TADA2A ASRGL1 OR6A2 LRP10 USP26 OR2T10 SPAG9 GUCA2A DTX2 NETO2 OR1S2 TNK1 TAS2R13 CLASP2 MTFMT GFRAL PRSS58 CD9 COX4I2 NFS1 SIRT7 TEX13A RC3H2 TM2D1 SLC7A13 PKD1 SUPT6H COPB1 ACTL7A OR2D2 WSB1 SPACA7 CPSF6 OR1E1 DDB1 CERKL PRUNE1 NLRP9 TDRD3 MTNR1B FOXN2 TLCD3A CNPY1 DDX28 SI OR3A2 ADGRD2 UCK2 SDAD1 ZBTB48 PATL2 ADH7 GLYR1 SLC4A1AP TRIM47 PSMA6 HNRNPA2B1 DMRT1 PDE6H SEMA3C NPTN OXR1 H2BW1 PSMA1 TRIML1 ANKRD30A RRAGD RNF17 ACTR6 OR10J1 KRT25 OR5T2 KCNA10 TFB1M PDE8A TAAR6 OR14A16 KANSL1 TREML4 XAB2 HAO1 FABP2 KDM6B FAM50A OPA1 GRK1 CSE1L XRN2 PCDH15 CYBA NUP210 OR1A1 AICDA AIPL1 RTRAF PYGO1 ERBB3 PUM2 MMD FOXR1 MAT1A PLAGL2 PSEN1 POLQ CDH9 NCK1 ADAMTSL3 MAGEB1 USP54 GEMIN2 UPF3B HHATL SPTAN1 TP53INP2 KRT78 CAP1 SCAF4 RFX6 SLC75A1 CACNG5 OR7A17 PPP1R10 ATP6V1B2 CATSPER4 SCYL3 RRP1 KIR3DL3 BMP15 SF3B2 SEPTIN14 NFKB2 FUT9 CAP2 SLC13A1 RNASE13 IER3IP1 TAF1 SLC22A6 CEACAM7 PHLPP1 MAGEA10 MON1B GDF2 RP1 DDX4 SLC30A10 PIWIL1 GIT1 HTR3E RANBP2 TATDN2 TRIM60 FLOT2 LSM4 TRAK1 MAP1A USP36 GRM6 HDAC6 CHUK OR5AU1 EGFR SLC25A28 PRAF2 GOLGA6L2 TTLL4 OR10Z1 COPZ1 SNW1 SHCBP1 SAMD10 OR10A4 PRSS55 RTCA RPA4 VWDE TYR SARS1 PRDM1 RNF139 DCAF11 NDST4 FIGNL1 TAS2R16 DDI1 TBC1D4 VHLL RPL37A DMBT1 GPR31 LIMK1 PRDM14 MOSPD3 NYX COPZ2 PLEKHG6 NPHS2 IFNB1 MS4A13 SIGLECL1 NAPA NAPB OTX2 ELOA2 BRD7 EIF2B2 FNDC9 DTX3L ZDHHC17 SUPV3L1 H2BW2 AHR AMOTL2 KRT28 COX10 JADE3 IL38 GML OR52A1 TAMALIN PRKCE TMEM185A HIC2 PPA1 CCNK RPS4X EAF1 ISX SEC31B AWAT2 RBM22 MOGAT3 IRGC SLC22A13 OR4D1 SEC14L3 RB1 ASIC5 LMAN1 SF3B5 SF3B3 MOB4 MMP20 PHB1 OR2D3 GPX5 EHBP1L1 NME8 U2AF2 POLR2D IL9 STRIP2 ANAPC4 UMOD KIF21B RBM14-RBM4 SLC11A2 GMPPA CAV2 PMPCB PSMA4 OR52L1 SIX6 UBN1 IL36A NLRP4 NUMBL TOP2A ACAA1 C10orf53 LALBA ITIH6 GLT6D1 F9 SNRPF GJA9 ABCB6 SREK1 CYP2A13 YAP1 SUN5 STRN PLA2G4E BRDT PRAMEF2 GLRA1 AK3 BPTF SFPQ SNRNP200 TMED6 AKR7A2 MS4A5 ATF7IP GOLPH3L IL22 ARHGEF12 TMPRSS15 TAS2R42 TUBGCP2 PGLYRP2 NUP205 CCKAR SF3A2 ASPM SLC22A9 GABRA6 VRTN TMEM225 SPECC1L PDZD2 HTT SAMD4B TINAGL1 RPS18 KMT2B PCNX2 MC5R NOTO KRTAP13-4 OR4K17 ZBTB46 SYT12 BCL11B RHBDF2 ITSN1 RPL13A DCANP1 LRP12 PARP2 TMEM174 SERPINA12 OR10S1 TSPO2 ATP4B ZSWIM2 HNRNPL DDX21 KCP ART1 UAP1L1 OR5C1 NKAP SNRPB PSMA2 ANTXRL SPTLC3 ACTRT1 OR10H1 PRDM8 NAP1L5 LONP2 OR12D3 RAB11FIP4 PFDN5 FEZF1 CNPY2 IAPP TMPRSS11B IL12B GPR152 NANOS2 DDX39A STIM1 CST8 OR5T1 MIDEAS LIM2 POLR2A TMPRSS12 TAS2R50 CYB5A XPO7 AFM CYP11B1 STAU1 TGFBRAP1 YIF1B PRPF8 ITGB1BP2 ACACB ALCAM CNGB3 SDC3 SH2D3C CSTL1 OR1N2 F13B RNASE12 OR56A4 IL17F COPE RPS11 RP1L1 GNL1 PGK2 AXIN2 PLG WDR7 SPIRE1 IQCF1 UROC1 PNPLA5 RUVBL2 KRT75 FRMD7 DMRTC2 OR10A5 HOXB1 CST9 SCN10A OR5W2 TYMS DGKK CCND1 LYN MCM8 THOP1 MVD DNMT1 KHDC3L EZH2 PSMC3 CHMP2B LAP3 PRDM13 ELOVL5 LEMD3 PARG PLD2 PHB2 CAB39L KAT2A B3GNT6 SEC11C TNPO2 PTCH1 NLRP3 RPE65 PANX3 NOX3 EIF3A ACTL9 CCT7 LCOR LRRC7 SORBS1 E2F7 FGF1 DUS3L DEFB129 SMAD2 GSDMD TRAPPC3L BSND MAGEC3 GALNTL5 PREB ARCN1 LETM2 MEP1A MELK HEATR1 CIAO2B RNASE10 GPR50 MTMR3 ARHGAP10 ADSS1 NEDD9 BANF2 SLC35B1 SAMD11 HNRNPU CSTF2T RPA2 RUSC2 OR7C2 CHMP2A NAA10 ADAM20 PDILT PSMD4 WDHD1 HOXD12 GALR1 GAK OTOP1 GRB10 COL20A1 UQCRC2 OR8B8 ATP6V1E1 DDX46 ETF1 TNPO3 IFIT1B CMTM3 GAS2L1 PIGQ APOF OR52I2 SIRT3 KCNK10 ARPC5L BMP3 MAS1 ADAMTS19 E2F8 OR2C3 TAS2R1 PINK1 ARHGAP20 LIN28A JMJD1C TSHB POP7 ENTHD1 RRM2B PRKACB GAPDH DEFB126 TRIM40 RRM1 MND1 TAAR9 SCGB1D1 EFTUD2 TCERG1 SSTR4 ATN1 ERAP1 FNIP1 CYFIP1 SHC1 MPDZ SAXO5 SLC2A7 COX6B2 LCMT2 NFYC RGS12 WDR62 TBP CHAT HACL2 RPL4 NFXL1 GPX6 NEURL1 EFCAB3 CST5 KIF15 NOBOX USH1G EPDR1 FGFR1OP2 RD3 PSMC4 NEUROD2 HDGFL2 PFN1 TBX10 LCN9 ISY1 PDS5B ZEB1 ERO1A EIF3H EIF3I ARHGEF6 PPIL2 MTX1 ZNF536 RPS13 SEMG2 RPL6 KIF2B CDNF TRIP6 LTK TPST2 LHFPL5 COX7B2 WDR33 OR4D9 NDEL1 LBX1 TRIO GPR32 TAF4 EXOC1 UBQLN3 NAGPA CARS2 KICS2 PSMD11 ESX1 AFG2B OR2T4 HUS1 KRT35 CC2D1A CER1 VPREB1 OR52A5 SLC32A1 DCAF4L2 DMD KRT73 PGK1 HS2ST1 FNBP1 CHCHD5 PNLIP TRHR BRIX1 NEUROD6 FKBP4 PSMB2 RPLP0 NUP93 GUCY2F NBEAL2 HNRNPK MSGN1 CDC42EP3 UBE2C RPL36 SLC36A3 SKIC8 PRC1 STT3A PIF1 FLG2 ABCG8 PLA2G12B PPIE CSHL1 TLK2 DAZAP1 ATP7A LCT LSM6 HIVEP2 PSMB6 PSMD12 LHFPL6 COPA RNF113B EMP3 ADSL PSMB3 CNGA2 UTY CLTC PARP1 SLC34A1 STPG4 GPR52 RPP25 PTEN NXF1 OR51T1 FAM135B FANCI ABCF3 LRRC58 PRPF40B TANC2 DISP1 ZG16 NCAPH ATG2B TAS2R7 DEGS2

Column: 41467_2021_21478_MOESM6_ESM.xlsx-3-Unnamed_4
Caption: Supplementary Data_3
Genes (854): PRKDC LRP12 HNRNPA2B1 NOTCH1 FKBP4 HLTF PUS7L GNL3L DGKI PRKCZ ARHGEF10 E2F7 CACNA1S CCNE1 CC2D1A ARID4A CNKSR2 GAS2L1 WDR7 FSTL5 ALAS2 ABCB6 GRIP1 SNRNP35 CENPE PSMD11 MPDZ RBPMS2 ARHGEF12 PAQR3 EN2 THSD7A CHD7 TRIM47 ICAM3 MEOX1 DST ITSN1 FSTL3 RPL17 TEX261 TAF9B RRP7A ERCC5 SCRN1 NUP210 PATL2 EGFL6 CDK12 HIC2 CAV1 SCO2 PTCH1 PGGT1B AHR PSMA2 EXOC3 APC2 TNPO2 DIAPH1 LRRC58 OXSR1 KAT2A CDC25C PLPP7 UBAP2 CCNA2 LONP2 H6PD PARP2 COX6B2 CCNL1 DDX21 TP53I3 TIMM23B MON1B PSEN1 BZW2 CCDC85C ANKRD12 RPL3 TRAPPC3L XRN2 TINAGL1 ERO1A NUDCD3 SKP2 SEC24A DBNDD2 FIGNL1 FMN1 RBM14-RBM4 HECTD1 SLC11A2 ZBTB25 EEF1A2 CERKL HIVEP2 MTCL2 HECTD2 NAGPA CAND1 CNGB3 CYBA MCM9 SPTLC3 DUOX1 ELL ARPC1B KIF13B CPS1 TLCD3A ATP10D PARG NME8 POLR3B PDZD7 PFDN5 SEPHS2 BMP15 CDH9 SPIRE1 PSMA1 CIAO2B IDH2 LGALS1 COPS7A CTBP2 USH2A BBX POU6F1 ADAMTS12 USP36 BICD1 CACNA1C CENPF PARP1 NUMBL COG8 RHBDF2 MMD SIN3B SHC1 NFYC NAA16 SCAF4 RAD51 EZH2 RIC8B BMP3 SMAP1 RRAGD FGF1 FARP1 RPA4 KIF6 GOLPH3L KIF22 STAM RUVBL1 STAG1 DBX1 RNF145 MLKL ACACB SAMD4B SLC31A2 PRKCD HIVEP3 ATG2B PDCD2L ASTN2 MUC4 MYADM LIN28B LCOR KCNK1 SLC25A15 CHUK TUBGCP2 SI RTCA MED26 EHBP1L1 CYFIP1 LHFPL6 DDI1 UNC119 ADSS1 NBEA SMC3 SEC23B SDHAF3 STIM1 RARS2 PGM5 TMED7-TICAM2 PICALM MIB1 SMG1 RPS6KA5 SDC3 SRRM2 KIFC3 BLVRA BIRC6 FOXN1 TRIO PAXBP1 CHSY1 ZMIZ1 ARHGAP35 DUS3L DCAF11 CTCFL DYNC1LI2 MLF2 USP6 DYNLRB2 SIRT3 PSMD7 FITM2 CD320 LSM14B RPL10 ERC1 RHPN2 TTC7B CPSF6 ACSL4 TXNL4A RIOK3 ASF1B NLRP3 LEMD3 CDC50B CNOT7 LIX1L MECOM PRKAB1 GIT1 SREBF2 SF3B3 AMDHD2 ADSL NMT1 DMRTA2 HS2ST1 NCAPH ERBB3 IPO8 TWF1 EXOC6 PRXL2A CDK14 SLC25A28 RUSC2 TMED6 EAF2 ADAM17 FRS2 PRDM8 CCNT1 KLHL5 YAP1 PLD2 STK33 PTEN OGFR NARF TOMM40 CHMP1A DEGS2 SKAP2 SLC35F4 TAF1 ATF7IP MVD ATAD2 NPC1L1 ADIPOR1 PLEKHA5 TRIOBP GNAL HCFC1 FRY PDS5B CAD CDC42EP3 MYD88 UTY EXO1 CAB39L PDZD2 DAGLB TSPAN13 RAB11FIP4 GDF10 RFX7 EVX1 TRIM59 CNPY2 XPO7 SMARCA4 ULK2 CCT6B NEB AKR7A2 KIDINS220 ZNF142 PTPRN2 FAM50A PLA2G12B SPECC1L DISP1 USP5 CDC37 CDNF INO80D CLTCL1 NET1 SAMD10 SEMA3C STON1 LYN CD9 ARFGEF2 CSMD3 SKIL ASCC3 EEFSEC ASAH2 COPZ2 CHCHD10 PPP2R1A MCM2 GMPPA KIAA1586 SPHK2 NAPB AARS1 TNK1 DMXL2 CAP2 FHOD3 FEZF1 STAG3 CARS2 PRDM1 PXDN ABTB3 FNDC3A PPA1 MORF4L2 POLG MND1 MAGOHB USP35 DYNC1I2 PCNX2 AHNAK MVP ARHGAP10 OS9 SPTA1 HMG20B PARD3 SGCE LRP10 TOB2 TBP ZNF280D DDHD2 IPO5 E2F8 TAF4 ARID1B ATXN2L CHRNA5 IVD MAP1A PTF1A ADAP2 PACS2 POMT2 POLB RBPJL EP300 TECR RNASEH1 CDK8 MLF1 DNMT1 HEATR5A AP2A1 UQCRC2 BAG3 VDAC1 FLNA BAZ2A RAD21 TTLL4 SLC4A1AP CREG2 SIX5 RPP25 EPC1 NBEAL2 POSTN SBF1 HMGCLL1 FLVCR1 ISY1 GAK IER3IP1 ARPC5L CYP11B1 MED13 PPP4R3A FAM111A HMOX1 FGFR1OP2 ENOX2 SETDB1 COPG2 POLQ YJU2B BANF2 LMBR1L TRAF5 XYLT2 NDUFA9 CWC27 LARP4 EFR3A NCAM2 SPARC LATS2 RET ACAA1 TYMS SMC4 MAPK14 KCP TFB1M SLC30A10 SKIC2 AFG2B DTX3L UPF3B FGFR2 PHLPP1 FAT1 ARHGEF6 MAPK8IP2 TP53INP2 CCNB1 SPTAN1 DECR1 WDR62 PRDM9 RRP1 POLR2A VWDE USP16 RAD9B LGMN LRRC7 PDZK1 GSDME MIDEAS MKI67 VPS26B VARS2 EAF1 TGFBRAP1 MOCS3 SPG7 AMOTL2 KIF15 EXOC1 TM2D1 ATN1 CMTM3 ATP5PO CPSF3 EEF2 CLPTM1L MCM8 SKOR2 HUS1 TRAK1 ADAMTSL3 FOXK2 DNAH8 EIF1 CD44 PLG EPAS1 KMT2B AK3 FEN1 NEURL1 NCEH1 TOP2A WEE1 UBN1 MICU3 SH3KBP1 AXIN2 UNC45B NCK1 RANBP10 FNIP1 NAB2 NKAP PAPSS2 ADAMTS20 EGFR BRD7 PDE3A SOAT2 TMEM117 UAP1L1 ATP6V1C1 MIS18A TOP3B SREK1 DDX28 NAA10 PHLDB1 AGFG2 PEX5 MLLT6 STRIP2 SNRPB PINK1 PIGQ UBE2V1 RAD21L1 PROX2 COX4I2 LYSMD2 DCST1 MYC CSTF2 PIF1 BCL11B TPST2 EHMT1 HACL2 RPGR PUM2 SAR1A PLXDC1 DCAF6 PRPF40B HMGCS1 STAT3 SLC38A1 SPAG9 TMEM161A RBMXL2 ASRGL1 GRB10 LTK DDX39A SYT12 VANGL2 U2AF2 MAP2 GXYLT1 OXR1 FYCO1 NME3 INTS6L ALKBH3 FOXN2 ELOVL5 RPL7 MCM7 NFXL1 HDAC6 LMAN1 ZNRF1 MARVELD2 USH1G G3BP1 ATR CDK5R1 SUCLG2 LAP3 BUB3 PMM1 NXT2 SYNJ2 PIK3AP1 NDEL1 POMGNT1 PIK3R2 TBK1 GPT2 CHM ZEB1 KMT2D CILK1 CTPS2 SLC35B1 ADAMTS19 CDS2 TLN2 CASKIN2 ZDHHC17 PMPCB SHCBP1 HHATL APH1B YIPF2 NOVA1 TOP1 EXOSC6 ALCAM AK8 BIN1 UTP14A PPM1F B3GALNT2 KANSL1 PCBD1 CDC42EP1 PGK1 FAM135B CCNI ASXL3 SNRPA NCKAP1L HNRNPM CDC14B CLASP2 CCND1 GBP3 RANBP9 GRPEL2 CNTNAP4 PRKCE ATP7A GSDMD SMARCC2 SAMD11 DMD TNPO3 DSN1 NEDD9 APBB1IP LARP1 SMARCA1 TMEM131 KIF21B MOV10 PPAN LDB1 MOB4 KLHDC3 DMBT1 STAU1 RHOT1 MOSPD3 KRAS RING1 CSRP1 MELK STT3A ATP6V1B2 KDM6B CENPQ SEC31B GLI3 PHF20 CHMP2B ZC3H4 MCUB EGLN2 SLC75A1 SMAD2 GLRX2 LGALS3BP TSPO VHL DPP7 FAH BRMS1L PFN2 SH2D3C ETV6 USP54 CAPRIN2 CCDC88A TAF5 SOS2 PPP1R10 BTG4 OBSCN FRMD6 PRC1 YIPF5 SNRPF MCTP2 DAZAP1 DUSP16 PLEC PSMB6 EMP3 TP53 BMAL2 TDRD6 RB1 ESPNL ATP6V1E1 TAMALIN BACH1 KCNT2 HTATIP2 FAM151B KAT6B AOX1 LETM2 ABCC12 PLEKHG6 CHCHD5 SMC1A ENO2 FXYD5 PCDH15 TANC2 MED12 SCYL3 TLK2 TTBK2 WAS RNF103-CHMP3 ESRP2 MAT1A TADA2A ABL1 MGLL KCNU1 PTDSS2 PRKACB CADPS2 SORBS1 PIK3R1 FEZ1 HARS2 NOS1AP PRAF2 ITGB1BP2 NRDC DISP2 RAD54B EPDR1 LYPLAL1 ACSF2 HTT FLOT2 TMEM9B TJP2 TBC1D4 COQ10A YIF1B SS18L1 GOLT1B TESMIN ASPM HYCC1 NFS1 NFKB2 ATP6V0E1 CAMTA2 ZFR2 FYN ABHD12 RGS12 CDT1 ABCF3 PCCB E2F5 TATDN2 CDCA7 STRAP SBNO2 BSG CEP170 NAP1L5 WSB1 PYGO1 DAB2 GABPB1 DUOXA1 WDHD1 NCOR1 IQGAP3 HOMER3 FANCI RRM2B PKD1 PPIL2 LIMK1 COL20A1 SIRT7 ZBTB46 SEC11C NUBPL DGKB DACH2 GYS1 ARHGAP20 CUX2 ALKBH4 SOCS4 SEC61A2 LCMT2 IDH3G LIMCH1 CLOCK AASS MTMR3 GNL1 TMEM185A JUP INVS WDR31 CAV2 POFUT4 UBE2C NETO2 FNBP1 POP7 TEP1 ZNF536 BET1L UCK2 KSR1 RC3H2 MAP3K7 DCP1B CYB5A CSTF2T CRKL DYNLT3 WDR37 ARFIP2 TRIP6 ATXN1 KCNH7
